Paper: PMC12877945
Gene lists read by software from the paper's tables and supplementary files (Rummagene). Names were converted to human gene symbols, whatever the organism studied; row order is not kept.

Column: CPR-59-e70085-s001.pdf-0-Antibodies
Genes (16): BAX BCL2 CCN1 CCN2 CD4 CD68 CD8A GAPDH HMGB1 HMOX1 MFN2 NOX4 PCNA ROCK1 SIRT1 YAP1
